Paper: PMC6646474
Source: Rummagene, which extracts columns of genes from supplementary tables. Genes are given as human symbols even where the study used another organism, and not in the table's order.

Column: Table_1.XLSX-Sheet1-Unnamed_4
Caption: proteins. Additionally, 80 cellular proteins, which fall into different functional categories, were also identified (**Supplementary Table S1**)  Click here for additional data file
Genes (74): ALB, ARF4, BOLA2, BSG, CAP1, CAPZB, CBX3, CDK1, CLIC1, DARS1, DDX5, DPM1, DSTN, EIF2S1, EIF4A3, EMD, ETF1, EXOSC2, GAR1, GART, GRSF1, H4C1, HBB, HMGB1, HNRNPA1, HNRNPD, HSPA1A, HSPA5, HSPD1, IGF2BP1, KRT14, KRT6C, MAT2A, MEPCE, MT-CO2, NONO, PAICS, PGAM5, PGD, PHF5A, PKM, PPM1B, PPP1CC, PPP2R1A, PRDX1, PSMA2, PSMC2, PSMD13, PSMD14, RCN2, RNPS1, RPL22L1, RPL34, RPL35A, RPL5, RPL7, RPS15, RPS15A, RPS23, RPS27A, RPS6, RTCB, RTRAF, SF3A3, SLC25A5, SRP14, SSBP1, TAGLN2, TCP1, TRIP13, U2AF2, VIM, VWA5B1, YWHAG
